Paper: PMC11345674 (part 1 of 5)
Gene lists read by software from the paper's tables and supplementary files (Rummagene). Names were converted to human gene symbols, whatever the organism studied; row order is not kept.

Column: crc-23-0493_supplementary_table_5_suppst5.pdf-0-Unnamed_0; crc-23-0493_supplementary_table_5_suppst5.pdf-1-Unnamed_0
Genes (64): ABCB5, AK2, ALS2, ANKIB1, AOC1, ARF5, ARHGAP33, BAD, CAMKK1, CASP10, CD38, CD99, CDC27, CFH, CFLAR, CFTR, CYP26B1, CYP51A1, DBNDD1, DPM1, ENPP4, FGR, FIRRM, FKBP4, FUCA2, GCLC, HECW1, HS3ST1, HSPB6, ICA1, KDM1A, KLHL13, KRIT1, LAP3, LAS1L, LASP1, M6PR, MAD1L1, MTMR7, MYH16, NDUFAB1, NDUFAF7, NFYA, NIPAL3, PDK4, PLXND1, POLDIP2, RAD52, RBM5, RBM6, RECQL, SARM1, SCYL3, SEMA3F, SLC25A13, SLC7A2, SNX11, ST7, STPG1, TFPI, TSPAN6, VPS50, WNT16, ZMYND10

Column: crc-23-0493_supplementary_table_5_suppst5.pdf-2-Unnamed_0; crc-23-0493_supplementary_table_5_suppst5.pdf-3-Unnamed_0
Genes (67): ABCB4, ACSM3, AGK, ALDH3B1, AP2B1, ATOSB, BAIAP2L1, CACNA1G, CIAPIN1, COPZ2, CREBBP, CRLF1, CROT, CX3CL1, DBF4, DHX33, DLX6, DVL2, ETV1, FARP2, FBXL3, GCFC2, GDE1, GGCT, HCCS, IBTK, IFRD1, ITGA2B, ITGA3, ITGAL, KDM7A, KMT2E, LAMP2, LGALS14, LIG3, MAP3K14, MAP3K9, MCUB, MSL3, MYCBP2, OSBPL7, PDK2, PHTF2, POLR2J, PRKAR2B, PRSS22, RALA, REX1BD, REXO5, RHBDD2, RPAP3, SKAP2, SLC25A5, SPATA20, SPPL2B, TBXA2R, THSD7A, TMEM132A, TMEM98, TNFRSF12A, TTC22, UPF1, WDR54, YBX2, ZFX, ZNF195, ZNF263

Column: crc-23-0493_supplementary_table_5_suppst5.pdf-4-Unnamed_0; crc-23-0493_supplementary_table_5_suppst5.pdf-5-Unnamed_0
Genes (67): AASS, ADAM22, ADIPOR2, ARHGAP44, ARSD, BAIAP3, BLTP2, CACNA2D2, CCDC124, CDK11A, CDKL3, CDKL5, CELSR3, COX10, CRAMP1, CRY1, CSDE1, CYB561, CYTH3, DNAJC11, E2F2, ELAC2, FMO3, GAS7, GTF2IRD1, HEATR5B, IL32, JARID2, LUC7L, MAPK8IP2, MARK4, MED24, MGST1, MMP25, MPND, MYLIP, NADK, NFIX, NOS2, PAF1, PAFAH1B1, PAX6, PIGQ, PKD1, PLEKHG6, PNPLA4, PROM1, PSMB1, REV3L, RHBDF1, RHOBTB2, RPS20, RPUSD1, SCIN, SCN4A, SEC62, SPAG9, SS18L2, ST3GAL1, ST7L, SYPL1, TEAD3, TENM1, TRAPPC6A, TSR3, UBE3C, VPS41

Column: crc-23-0493_supplementary_table_5_suppst5.pdf-6-Unnamed_0; crc-23-0493_supplementary_table_5_suppst5.pdf-7-Unnamed_0
Genes (67): ABHD5, AKAP8L, ANLN, APBA3, BAZ1B, BTBD7, BTK, CD4, CD9, CEP68, CLCN6, DCN, DPF1, DYRK4, ELOA, ETV7, FAM76A, FUZ, FYN, GABRA3, GIPR, HFE, HIVEP2, IDS, IFFO1, IYD, LARS2, LDAF1, LRRC23, LYPLA2, MAP4K3, MASP2, MBTD1, METTL13, MKS1, MLXIPL, MRC2, NCAPD2, NISCH, PHF7, PIK3C2A, PLAUR, POMT2, PPP5C, PRSS3, PTBP1, QPCTL, RABGAP1, RANBP9, RNF216, SCMH1, SEMA3G, SLC6A7, SPRTN, STAB1, STARD3NL, SYT7, TRAF3IP3, TSPAN9, TTC19, UQCRC1, UTP18, VTA1, WIZ, ZBTB32, ZNF200, ZNF207

Column: crc-23-0493_supplementary_table_5_suppst5.pdf-8-Unnamed_0; crc-23-0493_supplementary_table_5_suppst5.pdf-9-Unnamed_0
Genes (66): ACP3, AGPS, ALOX5, ANGEL1, ATP2C1, BID, BRCA1, CALCOCO1, CAPN1, CCDC88C, CD22, CD6, CHDH, CLDN11, CLK1, COX15, DDX11, DNASE1L1, EHD3, ELOVL5, ERCC1, EXTL3, GLT8D1, GPRC5A, HEBP1, ISL1, LTF, MAMLD1, MAN2B2, MAP4K5, MATR3, MBTPS2, MDH1, MTMR11, MVP, NPC1L1, NR1H4, NUB1, NUDCD3, PGM3, POLA2, POLR3B, PRICKLE3, PSMC4, RALBP1, RGPD5, RNF14, RUFY3, RWDD2A, SEMA3B, SLC11A1, SLC25A39, SLC30A9, SLC38A5, STEEP1, TACC3, TTC27, UBR7, UFL1, WAS, WWTR1, XYLT2, YAF2, ZC3H3, ZMYND11, ZNF582

Column: crc-23-0493_supplementary_table_5_suppst5.pdf-10-Unnamed_0; crc-23-0493_supplementary_table_5_suppst5.pdf-11-Unnamed_0
Genes (66): ABCC2, ADGRA2, AGPAT4, AKAP11, ALAS1, AQR, BIRC3, CCDC28A, CD44, CD74, CPS1, CYP24A1, DEF6, DEPDC1, DERA, EHD2, ERP44, FAS, FHL1, GCLM, GLRX2, GRAMD1B, HSD17B6, HSF2, KCNG1, KPNA6, MARCO, MNAT1, MRE11, NCAPH2, NCDN, NDUFS1, NLRP2, NR1H3, NRXN3, OSBPL5, PHF20, PHLDB1, PLEKHB1, PLEKHO1, PRDM11, RB1CC1, RNASET2, RNF10, RNH1, RRAGD, RTF2, RUNX3, SAMD4A, SEC63, SERPINB1, SLAMF7, SLC45A4, SLC7A9, SNAI2, SNAPC1, SPAST, STRAP, SYT13, TOMM34, TYMP, UBR2, ZDHHC6, ZFP64, ZNF839, ZRANB1

Column: crc-23-0493_supplementary_table_5_suppst5.pdf-12-Unnamed_0; crc-23-0493_supplementary_table_5_suppst5.pdf-13-Unnamed_0
Genes (64): ABCF2, ADSS2, ALG1, ANK1, ARHGAP31, ARID4A, ASTE1, ATP6V0A1, B4GALT7, BAK1, BCLAF1, BMAL2, BRD9, BTN3A1, CASR, CENPQ, CHPF2, CUL3, CYP46A1, DAPK2, DEPDC1B, EIPR1, FAM13B, FUT8, GAB2, GRN, HMGB3, IFNGR1, IFT88, IKZF2, LRRC7, MAP2K3, MIPEP, MUSK, NSMAF, NUP160, PEX3, PIAS1, PNPLA6, POU2F2, PRKCH, RABEP1, RANBP3, RFC1, RNF19A, SH2D2A, SH3YL1, SLC39A9, SLC4A7, SNX1, TBC1D23, TBPL1, TFB1M, TIMCC, TIMP2, TMSB10, TNFRSF1B, TUBG2, UBA6, USP2, VCL, VEZT, VRK2, ZCCHC8

Column: crc-23-0493_supplementary_table_5_suppst5.pdf-14-Unnamed_0; crc-23-0493_supplementary_table_5_suppst5.pdf-15-Unnamed_0
Genes (67): ADAM28, ADRB1, AGA, AIFM2, AP2S1, BARX2, BOD1L1, C6, CAPG, CDH1, CDH10, CLEC16A, CNTLN, CTNNA1, CTNS, CUL7, DCUN1D1, DNAH5, DSG2, EDC4, EPHA3, FBXO42, HOXC8, HSPA5, INPP4A, JADE2, LCP2, LSG1, MAT2B, MED17, METTL1, MFAP3, MRI1, MSR1, MTREX, MYO16, NSUN2, PARP3, PHF23, PHKA2, PHLPP2, PI4K2B, PNKP, PSMA4, RAB27B, RAI14, RETSAT, RIPOR1, RIPOR3, RPL26L1, RTN4R, SLC66A1, SOX30, SPATA7, SPDL1, STAU2, TDP1, TG, THAP3, TLL1, TNC, TRIO, TRIT1, USH2A, VCAN, ZFYVE16, ZIC2

Column: crc-23-0493_supplementary_table_5_suppst5.pdf-16-Unnamed_0; crc-23-0493_supplementary_table_5_suppst5.pdf-17-Unnamed_0
Genes (66): ADAMTS6, ANO2, ARAP2, ARHGAP6, ARHGEF5, ARID1B, ATOSA, ATP6V1H, CC2D2A, CELF2, CLPTM1L, COL9A2, CP, CTPS2, DTNBP1, ELN, EPN3, ERCC8, FAM120A, FAM184B, FERRY3, GEMIN8, GOPC, H6PD, HDAC9, HEXB, JKAMP, KATNIP, KITLG, LETMD1, LIMA1, LTBP1, MAGEC2, MAP4, MCUR1, MRPS10, NEDD4L, NFE2L3, NOP16, OFD1, PER3, POLR2B, PPP1R3F, PTCD2, PTGER3, R3HDM1, RCN1, RFC2, ROS1, RRM2B, RSF1, SCML1, SLC4A8, SNX29, TNFRSF9, TPR, TSPAN17, USP28, UTS2, VAMP3, VPS13D, WDR37, WWC3, XK, YTHDC2, ZNF800

Column: crc-23-0493_supplementary_table_5_suppst5.pdf-18-Unnamed_0; crc-23-0493_supplementary_table_5_suppst5.pdf-19-Unnamed_0
Genes (67): AKR7A2, ANAPC4, AP5M1, ARID4B, ATP9A, BCAR1, CCDC85A, CUL1, CYBA, CYFIP2, EIF2AK2, ENTPD2, FAM114A2, FAM168A, FHIP1B, FNIP2, FOXC1, FOXN3, FSTL4, GALC, GINM1, HEBP2, HERPUD1, HHAT, HOMER3, HPF1, KCNH2, KIF1B, KMT2C, LAMA3, LY75, MAPK9, MCF2L2, MCOLN3, MPHOSPH9, MRPL43, MRTO4, MSMO1, NNAT, NOP58, NPFFR2, OPN3, PHPT1, PIK3CB, PLEKHA5, PLEKHH1, POLQ, PRSS8, PUM2, RAD51, RELT, RRP12, SDCCAG8, SIKE1, SYNE2, SZRD1, TAB2, TBC1D22A, THOC3, THRAP3, TNIP3, TRAPPC3, TTC17, USE1, USP36, ZFR, ZNF280C

Column: crc-23-0493_supplementary_table_5_suppst5.pdf-20-Unnamed_0; crc-23-0493_supplementary_table_5_suppst5.pdf-21-Unnamed_0
Genes (67): ACAA1, ALDH18A1, ATG5, ATP11B, ATP2B4, BCAT1, CCAR1, CDK14, CDK17, COL11A1, CREB3L3, CROCC, CTDP1, DCBLD2, DGKG, DNAJC25, FLYWCH1, GATB, GDI2, GNA15, GUCY1B1, GYG2, HDAC7, IL17RB, LAMC2, MPC1, MRPS35, MSH4, MTA3, MXD1, NCKAP1, NDC1, OGFR, PARP12, PIGV, PITHD1, PKP2, POLR3E, PPP1R12A, PRDM1, PRDM6, PSD, PTPRU, QSER1, RASGRF1, RC3H2, RIMBP2, RIOK2, SEC61A1, SFSWAP, SLC2A3, SNRNP40, SOAT1, SPAG4, STYK1, TARBP1, TBXAS1, TMCC3, TNK2, TRAF1, TRAF3IP2, UNKL, USP13, WNK1, YBX3, YIPF1, ZC3H11A

Column: crc-23-0493_supplementary_table_5_suppst5.pdf-22-Unnamed_0; crc-23-0493_supplementary_table_5_suppst5.pdf-23-Unnamed_0
Genes (66): ABCA7, ADCK1, AHRR, ANKS1A, AP3D1, APPBP2, ATP2C2, BCAS1, BICRA, BTBD1, CA11, CALCRL, CASP8, CCN5, CDH3, CDON, CHI3L2, CNN2, CS, CTSA, DDX20, DGAT2, DLX3, EIF4B, ELMO2, EPN1, EYA2, FAR2, GPBP1, GPC1, HAGH, HIPK2, HMG20B, INTS13, ISOC2, LIMCH1, LPAR2, MED29, MON2, MRPS24, MTMR1, NGFR, PMS1, POLD1, RFXANK, RNF4, RPL18, SBNO2, SLC12A2, SLC6A16, SNCAIP, SNX24, SPA17, SPHK2, ST3GAL6, SUGP2, TAF11, TAF2, TM7SF3, TMEM161A, TNPO3, U2AF2, VMP1, WAPL, ZNF112, ZNF275

Column: crc-23-0493_supplementary_table_5_suppst5.pdf-24-Unnamed_0; crc-23-0493_supplementary_table_5_suppst5.pdf-25-Unnamed_0
Genes (67): ADAT1, ANKRD44, ASB1, ASPM, ATXN3, BLTP3A, CD84, CDK13, COL17A1, CYB5R4, DGKA, DIP2B, ELAVL1, ELOVL1, EML1, ERBB3, FAM107B, FGFR2, FOXJ2, GLP2R, GNAI3, GOLGA5, GSTO2, IPO5, ISOC1, KARS1, KDM4A, LRRC40, MAP2K4, MCM10, ME1, MTHFD2, MYLK, NDUFB4, NFYC, NGEF, NHERF2, NTHL1, NTN1, OAT, PACC1, PDE4A, PDIA5, PKN2, POLR1H, PPP2R5A, PRKCQ, SEC61A2, SLC9A3, SLC9A7, SLK, SMARCD1, SNAP91, SPEN, TBC1D1, TBC1D22B, TIE1, TLE2, TRAM2, TRMT11, WDR18, WDR3, YBX1, ZBTB11, ZC3H15, ZMYND12, ZNF76

Column: crc-23-0493_supplementary_table_5_suppst5.pdf-26-Unnamed_0; crc-23-0493_supplementary_table_5_suppst5.pdf-27-Unnamed_0
Genes (66): ACSL4, ARFGEF1, ATG2B, ATP11A, CACNB1, CBFB, COASY, DHX29, DHX8, DNTTIP2, EVI5, FECH, FGFR3, FTSJ1, GPKOW, GRIPAP1, HDAC4, HEATR6, HYAL2, IARS2, IDH3G, IDI1, IFI35, INPP5A, IP6K2, KIF2A, KLF6, LAPTM4A, MEF2A, METTL22, MSANTD3, MTFR1, MYO9A, NAV3, NEO1, OTUD5, PDK3, PFKP, PHKA1, PKM, PLEKHH3, PLPP1, POLR1A, PRKCZ, PRR11, RASGRP2, RASSF1, REEP1, RHOA, ROCK1, ROGDI, RRP15, SP100, SRBD1, STAG3, STOML1, SYT1, TBC1D25, TFE3, THUMPD1, TNFRSF1A, TP53BP1, TRAM1, TRO, TTC7A, ZFAT

Column: crc-23-0493_supplementary_table_5_suppst5.pdf-28-Unnamed_0; crc-23-0493_supplementary_table_5_suppst5.pdf-29-Unnamed_0
Genes (65): ADGRF5, AP3M2, ASNS, ATP1B3, BCL3, CFAP20, CHAT, CLEC2D, CLTCL1, CNGB1, CSNK2A2, DAPP1, DGCR2, DNAJA2, DRD4, ELP1, ERLEC1, EXOC5, FRMPD1, FSTL3, FUNDC1, GAL, GBA2, GNB5, HDHD5, HES2, IFT80, JMJD6, KCNAB2, LRP6, MAPK6, MAST4, MNT, NDST1, NEDD4, NUCB2, NUCKS1, NUP133, PABPC1, PAGE1, PFN2, PHRF1, PIGB, PITX1, POLB, PPP2R5B, PSME4, PTPN21, PTPN3, PYGM, RAB27A, RNF126, RORA, SDK2, SIRT2, SLC44A1, SMG6, SPTB, TESK2, TGFBR3, TMEM260, UFD1, VPS35, WIPI1, ZXDC

Column: crc-23-0493_supplementary_table_5_suppst5.pdf-30-Unnamed_0; crc-23-0493_supplementary_table_5_suppst5.pdf-31-Unnamed_0
Genes (67): ACADVL, ACTN1, ADGRL1, AFF4, ALDH3A2, ARHGAP10, ATP2B1, ATP6AP1, BUD23, CAMK2A, CDC42, CDH19, CHFR, CPSF1, CYBRD1, DAZAP1, EIF2B3, EPN2, FAM3A, FAM50A, FCGR2B, HLTF, HMMR, HSD17B10, ING3, LIMS2, LMCD1, LNX1, MAP4K4, MARK2, MBD3, MGAT4A, MS4A12, MYO3B, NCK2, NFATC3, OSBPL3, P4HA2, PALS1, PDCD2, PRKACA, PTPN18, RAD18, RDH11, RHOBTB1, RPL31, RPS6KA2, RPS6KA6, SEL1L, SLC12A3, SMC1A, SNX13, SPEG, SREBF1, STK10, TCF3, TCOF1, TFRC, TRHDE, TRIB2, TRIP13, TRNT1, TRPM5, UBE2D1, VASH1, WDR1, ZFYVE26

Column: crc-23-0493_supplementary_table_5_suppst5.pdf-32-Unnamed_0; crc-23-0493_supplementary_table_5_suppst5.pdf-33-Unnamed_0
Genes (66): ABCB11, ACAP1, ADAM11, ALPK1, ANO8, AP1M1, ATP2A3, BCS1L, CD5L, CDHR2, CLASP1, CLCN4, CLNS1A, CRMP1, DERL2, DHRS9, DPP8, EED, ENO1, EVC, FBXW11, FERMT2, FRY, GLI2, GSDMB, HACD3, IGF2BP2, IPCEF1, IRAG1, KDM5A, LLGL2, LMAN1, MAP3K13, MCM2, MGLL, MRPS34, MYDGF, NCBP3, NDE1, NLE1, NOTCH3, NSF, NTN4, NUAK1, PANX2, PDE8A, PICALM, PPP2R2C, PPP2R3A, PTGS2, PVR, SCARB1, SCARF1, SDHA, SELENOO, SIDT1, SLC24A1, SMARCE1, ST6GAL1, TEAD2, TMEM38A, TP63, TSG101, XRCC1, ZNF532, ZZEF1

Column: crc-23-0493_supplementary_table_5_suppst5.pdf-34-Unnamed_0; crc-23-0493_supplementary_table_5_suppst5.pdf-35-Unnamed_0
Genes (67): ACACB, ACAT1, ACTB, ACTR6, ADD2, ANKRD13A, ARHGEF10, ATP12A, BAZ2A, BCAP29, CACNG4, CELSR1, DLG1, EIF4G3, EXOSC7, FMO4, FNDC3B, FOSL2, FRYL, FSCN1, GPATCH1, GRAMD4, GTSE1, ICAM3, KCNQ2, KIFAP3, KLHL20, MARK3, MCM6, MKRN2, MLH1, MOCOS, NUP37, PAG1, PLD1, PLXNA2, PTPN23, RAB7A, RASAL2, RBM7, RBMS2, REXO2, SART3, SEC31B, SEMA3A, SEMA3C, SLC25A3, SLC25A40, SLC46A1, SPAG5, SRI, TACR2, TIMM21, TIPIN, TMEM131, TPD52, TRAF4, TTC38, TUBA3D, TUBE1, TXK, UNG, VPS9D1, WDR62, WNT8B, ZNF37A, ZNF638

Column: crc-23-0493_supplementary_table_5_suppst5.pdf-36-Unnamed_0; crc-23-0493_supplementary_table_5_suppst5.pdf-37-Unnamed_0
Genes (65): ACER3, ACTN2, ADCY2, AMPH, APBB1IP, ARAF, ARHGEF1, CAMSAP3, CAPN6, CAPZB, DGKD, DNAJC10, DYNC1I2, EDN1, EXOSC5, FAM76B, FAP, FBLN1, FGF20, FGFR1, GNB1, GPC4, GPR137B, GTF3C1, IL4R, ITM2A, JADE1, LAMP3, LRCH4, MAP2, MAP2K7, MBNL3, MCAM, MCCC1, MLLT10, N4BP2, NAALAD2, NEBL, NFKB2, NT5C2, PAK3, PIAS2, PIK3C3, POLD3, PPP1R12B, PPP2R5C, RAP1GAP, RARB, RBFOX1, SIRT6, SLC25A43, SMC1B, SNRPA, STXBP2, SYNJ2, TIGAR, TM9SF3, TOP2B, TULP3, UBE2A, UBE2K, UBE2T, USP33, XAB2, ZCWPW1

Column: crc-23-0493_supplementary_table_5_suppst5.pdf-38-Unnamed_0; crc-23-0493_supplementary_table_5_suppst5.pdf-39-Unnamed_0
Genes (66): AFM, CARMIL1, CBFA2T2, CDC14A, CDH17, CEACAM1, CIC, CLUL1, CNOT4, COL5A3, CPB2, CPOX, CRYBG3, DCT, DDX1, DNM2, EPB41L2, EPHA6, FDFT1, FKBP7, ITCH, KCNN2, KEAP1, KIF22, LIPE, LXN, MID2, MKNK1, MOXD1, MYH7B, NRDC, OPHN1, OSBPL6, PAFAH1B3, PCM1, PGM1, PSEN1, PTPRH, PUM3, RAB21, RABL2B, RAPGEF3, REXO1, RFX3, RIF1, RIMS1, SAR1A, SDF4, SENP1, SESN1, SLC1A3, SLC35H1, SLC4A4, SMARCA2, SP140, SRCAP, STX7, THOC1, TNRC6C, TNS1, TOLLIP, TP53INP2, TP73, UBE2D4, VDAC3, XRCC5

Column: crc-23-0493_supplementary_table_5_suppst5.pdf-40-Unnamed_0; crc-23-0493_supplementary_table_5_suppst5.pdf-41-Unnamed_0
Genes (66): AACS, AFP, AP4E1, ARG2, ATP8B1, BZW1, C1QTNF3, C5orf22, CADPS2, CCNT2, CDC14B, CLDND1, COBLL1, COL19A1, COL4A4, CXCL2, DELE1, DLG3, DLGAP4, DUSP12, EPB41L3, ERC1, EXD2, FAM135A, FYB1, GEMIN5, GSK3B, HSP90AA1, IFT25, IGSF9B, IL12RB2, IMPG2, ITGB5, JMJD4, KCNK2, LRP2, MAGI3, ME2, MEF2C, MOK, MPP4, MRPL22, NDC80, NFE2L1, OSTM1, PCDHA6, PCDHB4, PCDHGA2, PCNP, PHLPP1, PKP1, PTPRC, RBL1, RSBN1, SEMA5B, SERTAD4, SMARCD3, STK17B, STRADB, TCF7, TRAF5, UBA5, WDR70, XPO1, ZNF506, ZNF510

Column: crc-23-0493_supplementary_table_5_suppst5.pdf-42-Unnamed_0; crc-23-0493_supplementary_table_5_suppst5.pdf-43-Unnamed_0
Genes (67): AGBL5, AK6, APLP2, APOB, ATRX, BCKDHB, BCORL1, CAD, CD59, CD82, CHMP2B, COL16A1, CYLD, DIS3, DOP1A, EFR3B, EIF3I, FAM234B, FAT1, GCKR, GRHL2, GSTP1, HADHA, HAL, ITGAE, KAT6A, KIF3C, LYRM2, MAPRE3, MECOM, MYNN, NCOA1, NKAIN1, NOA1, NUFIP1, OXCT1, P2RX5, PALB2, PDS5B, PIBF1, PLOD1, PPIE, PREP, RAB10, REST, RNF13, RPS5, RRAGB, SCAMP1, SLC27A5, SLCO1A2, SMAP2, SSH1, STARD7, TDRD3, TNPO1, TUT7, TXLNA, ULK2, WBP11, YTHDC1, ZMPSTE24, ZNF264, ZNF324, ZNF416, ZNF446, ZNF586

Column: crc-23-0493_supplementary_table_5_suppst5.pdf-44-Unnamed_0; crc-23-0493_supplementary_table_5_suppst5.pdf-45-Unnamed_0
Genes (67): ACHE, ACOX3, AKR1B1, ALG9, ATG16L1, ATXN7L3, B4GALT1, BAX, CEACAM6, CHERP, CHMP5, CPNE3, CTTN, DDHD2, DIMT1, DNAJA1, EIF2AK1, EPS15, ERO1B, FAT2, FTL, HACE1, HSD17B14, HSD17B2, HUWE1, IGSF9, IPO11, ITPKC, LAT2, MAP3K4, MAST2, MGST2, MMP2, MRPL28, MTIF2, MTMR2, NFX1, NLK, ORC1, OVGP1, PGS1, PIGS, PILRA, POMGNT1, PPP1R15A, PSMC5, RAD54L, RBM22, RRN3, SEH1L, SEPHS1, SLC25A24, SNX10, SRRT, TMED2, TMPRSS13, TRIP6, TTC39A, TXLNG, UIMC1, USP40, WDFY1, WDR47, WNT11, ZFAND6, ZNF213, ZW10

Column: crc-23-0493_supplementary_table_5_suppst5.pdf-46-Unnamed_0; crc-23-0493_supplementary_table_5_suppst5.pdf-47-Unnamed_0
Genes (66): AAMDC, ADD1, ALG6, ANKRD10, ARHGAP28, ASAP3, ATRN, AURKA, C3orf18, CASS4, CNOT3, COQ9, CRLS1, DDX18, DNAAF9, DNM1L, DNMT3B, DOCK3, DOCK9, DYNLL1, EDEM2, EPB41L1, ERGIC2, FKBP1A, GMCL1, GNA11, GNAO1, GNAS, GP6, KHSRP, KIF9, KIZ, KLHL42, L2HGDH, LPCAT2, LZTS3, MAVS, METTL2A, NID2, NOP14, NSFL1C, OGFOD1, PDRG1, PHACTR3, PIR, PPP1R13B, PTHLH, PTPN4, RFX2, RPL6, RTRAF, SF3B2, SH3BP2, SIRPG, SLC15A1, SLC4A11, SMOX, SNX5, SULT2B1, TFAP2C, TGDS, TMEM40, TPX2, TXNDC16, XRN2, ZNF343

Column: crc-23-0493_supplementary_table_5_suppst5.pdf-48-Unnamed_0; crc-23-0493_supplementary_table_5_suppst5.pdf-49-Unnamed_0
Genes (66): ANAPC5, ANKRD24, ARHGAP4, BIRC5, BLVRB, BRAP, CCNK, CFAP61, CMTM1, DDX24, DHX32, DNAJB11, DZANK1, ERP29, ESF1, FUS, FXYD3, FXYD5, GANAB, GCN1, GMIP, GPATCH2L, GRAMD1A, ICAM1, IGBP1, KDM2B, KIF16B, LAG3, LHX5, LTBP4, MAEA, MAPKAPK5, MRPS33, MUL1, NDUFB2, NECAP1, NUDC, OAS1, OTUB2, P2RX7, P3H2, PAPOLA, PCBP4, PDCD7, PEBP1, PXN, RBBP9, RBM41, RCOR1, RPLP0, SIRT4, SLC23A2, SLC8B1, SLC9A1, SPG21, SPTLC1, STRN4, TASP1, TBX5, TFAP4, THPO, TMEM230, TRMT6, YPEL3, ZBTB25, ZNF302

Column: crc-23-0493_supplementary_table_5_suppst5.pdf-50-Unnamed_0; crc-23-0493_supplementary_table_5_suppst5.pdf-51-Unnamed_0
Genes (67): AARS1, ABCC6, ALKBH5, ANGPT2, CCDC80, CD200, CDV3, CERS4, CHRD, CMTM6, DLD, DLL3, DTX2, EFNB1, ESR1, EXOC1, FH, FLT3LG, G2E3, GLG1, GNPTG, GOLGA3, HAUS4, ITGA6, KIF4A, LAMB1, LAMB4, MAP3K20, MCOLN1, MYO15A, NAT14, NLRP1, NRCAM, ORC6, OSBPL8, OSGEP, PABPC4, PDPR, PITPNM2, PITPNM3, PLEKHG2, POU4F3, PPP2R3C, PSME1, PUS7, RAB11FIP3, RAPGEF4, RBM27, RGS17, RNF31, SCFD1, SEL1L3, SLC17A6, SLC22A17, SLC26A4, SLC7A8, SMPX, SPAG7, TF, TMEM101, TNRC6A, TXNL1, USP48, WDR7, ZC3HC1, ZFHX4, ZNF268

Column: crc-23-0493_supplementary_table_5_suppst5.pdf-52-Unnamed_0; crc-23-0493_supplementary_table_5_suppst5.pdf-53-Unnamed_0
Genes (66): AAAS, ADA2, AGO1, ARCN1, BLNK, BTAF1, CAPN3, CBX5, CDC23, CDC45, CDC6, CLSPN, COL9A3, COMT, CRAT, CWF19L1, DAZL, DHPS, DPYSL2, ECHDC1, EPB41L4B, EZR, GABRP, GEMIN2, GPATCH2, HDAC6, HECTD1, HNRNPC, HOOK2, IKZF5, KRT31, LRRFIP2, MAP3K1, MFSD11, MSH2, MYL6, NANS, NUP188, NUP50, PHGDH, PSMD5, PTGS1, RFFL, RPGRIP1, SEC22C, SEMA4G, SEMA6A, SH2D3C, SNAP23, SORBS1, SUCO, SUPT16H, TBC1D2, TGFB2, TGM1, TINF2, TLL2, TMEM38B, TOX4, TRPM7, TYRO3, UNC13D, UPRT, WDR76, WHRN, XYLB

Column: crc-23-0493_supplementary_table_5_suppst5.pdf-54-Unnamed_0; crc-23-0493_supplementary_table_5_suppst5.pdf-55-Unnamed_0
Genes (65): ABL1, ABLIM1, ACOT7, ATP5F1D, BAMBI, BCL7C, BRPF3, CATSPERG, CBARP, CDC34, CDC5L, CDC7, CEP170B, CIRBP, CREM, DSP, EFHC1, ERMP1, FBXL19, FKBP5, HIVEP1, HNRNPH3, HNRNPM, HSD3B7, HSP90AB1, IFT74, IL11, IL12RB1, ITPR3, JAK2, KCNK6, MACROH2A2, MAGEB2, MAST3, MISP, MRPS18A, MTAP, MYO3A, MYO9B, MZF1, NDUFB7, NRP1, NUBP2, OCEL1, PALMD, PCSK5, POLR2E, PRTFDC1, PSMD8, RAB18, SCD, SETD1A, SH3GLB1, SIRT1, SRPK1, STX1B, SYDE2, TECR, TIMM13, TMED1, TMEM14A, TSPAN15, WAC, WASHC2A, ZNF184

Column: crc-23-0493_supplementary_table_5_suppst5.pdf-56-Unnamed_0; crc-23-0493_supplementary_table_5_suppst5.pdf-57-Unnamed_0
Genes (63): ANKRD54, ARVCF, BCL2L13, CABIN1, CARD10, CECR2, CRKL, CRYBB3, CYTH4, DDT, DDTL, DERL3, EIF3L, ESS2, GADD45B, GCAT, GGA1, GGT1, GGTLC2, GRK3, GSTT2, HCN2, HIRA, HPS4, IZUMO4, KLHL22, LGALS1, LZTR1, MADCAM1, MAPK1, MED15, MFNG, MKNK2, MMP11, P2RX6, PATZ1, PIK3IP1, POLRMT, PPIL2, PPM1F, RANBP1, RASSF7, RNF215, SEC14L2, SEZ6L, SF3A1, SH3BP1, SLC25A1, SLC35E4, SMARCB1, SNAP29, SNRPD3, SPECC1L, SRRD, SUSD2, TBC1D10A, TFIP11, TOP3B, TRIOBP, TRMT2A, UPB1, YPEL1, ZDHHC8

Column: crc-23-0493_supplementary_table_5_suppst5.pdf-58-Unnamed_0; crc-23-0493_supplementary_table_5_suppst5.pdf-59-Unnamed_0
Genes (65): AP1B1, APOL1, APOL4, ARSA, ASCC2, BIK, CBX7, CBY1, CCDC134, CENPM, CHKB, CYB5R3, CYP2D6, DDX17, DEPDC5, DMC1, DNAL4, FBXO7, GTPBP1, HMGXB4, HMOX1, HSCB, JOSD1, KDELR3, LMF2, MCAT, MCM5, MICALL1, MIEF1, MTMR3, MYH9, PACSIN2, PDGFB, PICK1, PNPLA3, PNPLA5, POLDIP3, POLR2F, PPP6R2, RAB36, RASD2, RASL10A, RBFOX2, RHBDD3, RPL3, RSPH14, RTCB, SBF1, SLC5A1, SLC5A4, SNU13, SUN2, SYNGR1, TAB1, TCF20, THOC5, TIMP3, TOM1, TOMM22, TSPO, TTC28, TTLL1, TTLL12, XBP1, ZMAT5

Column: crc-23-0493_supplementary_table_5_suppst5.pdf-60-Unnamed_0; crc-23-0493_supplementary_table_5_suppst5.pdf-61-Unnamed_0
Genes (66): ABHD4, ACO2, AHSA1, AP4S1, ATP6V1D, BRD1, CACNA1I, CDKL1, CDKN3, CERK, CGRRF1, CHADL, CNIH1, COCH, CSF2RB, DDHD1, DESI1, EIF3D, EP300, FKBP3, FOXRED2, GNPNAT1, GRAP2, GSTZ1, HDAC10, IFT27, IL2RB, KCTD17, KHNYN, KIAA0586, KIAA0930, L3MBTL2, MLC1, NCF4, NIN, PHF5A, PIGH, PLEK2, PMM1, POLE2, POLR3H, PRMT5, PSMA3, PSMC6, PVALB, PYGL, RANGAP1, RBM23, RBX1, SAMD15, SAMM50, SDR39U1, SGSM3, SIRAL2, SLC25A17, ST13, TIMM9, TMED8, TNRC6B, TRIM9, TRMU, TXN2, VCPKMT, VTI1B, ZBED4, ZC3H7B

Column: crc-23-0493_supplementary_table_5_suppst5.pdf-62-Unnamed_0; crc-23-0493_supplementary_table_5_suppst5.pdf-63-Unnamed_0
Genes (67): ACIN1, ALKBH1, APEX1, ARHGAP5, ASB2, BDKRB1, BRMS1L, C14orf93, CCNB1IP1, CEP128, CHD8, CHGA, CINP, DAAM1, DCAF11, DHRS2, DHRS7, DICER1, EFS, EIF5, EMC9, ERH, GMPR2, GSKIP, GSS, HIF1A, ISM2, ITPK1, LGMN, MMP9, MTHFD1, NFATC4, NFKBIA, PABPN1, PAPLN, PCIF1, PCK2, PCNX1, PLTP, PNN, PPM1A, PPP4R3A, PRORP, PSMA6, PSMB5, PSMC1, PSME2, RABGGTA, REC8, RIN3, RPS6KA5, SEC23A, SIX4, SLC10A1, SLC8A3, SNW1, SPTLC2, SRP54, SRSF5, SUSD6, TELO2, TM9SF1, TRIP11, VRK1, YY1, ZC3H14, ZFYVE21

Column: crc-23-0493_supplementary_table_5_suppst5.pdf-64-Unnamed_0; crc-23-0493_supplementary_table_5_suppst5.pdf-65-Unnamed_0
Genes (66): ABHD12, ADISSP, ADNP, ANGPT4, ARFGAP1, ARFRP1, BMP7, CCM2L, CD40, CDC25B, CDS2, COL20A1, CSNK2A1, CSTF1, CTSZ, DIDO1, DNAJC5, EEF1A2, FERMT1, GID8, GINS1, GMEB2, HAO1, HM13, IFT52, ISM1, MRGBP, MTG2, MYBL2, MYLK2, NDRG3, NDUFAF5, NELFCD, NFATC2, NINL, NTSR1, PABPC1L, PFDN4, PLCB4, PRELID3B, PROCR, PRPF6, PSMA7, PTK6, PYGB, RAB5IF, RAE1, RASSF2, RNF24, RSPO4, SALL4, SEC23B, SGK2, SIRPB1, SLA2, SLC52A3, SLCO4A1, SNPH, SPEF1, STK4, TCFL5, TPD52L2, TRIB3, TRPC4AP, UQCC1, ZMYND8

Column: crc-23-0493_supplementary_table_5_suppst5.pdf-66-Unnamed_0; crc-23-0493_supplementary_table_5_suppst5.pdf-67-Unnamed_0
Genes (67): ACOT8, ACTR5, ADNP2, AHCY, ANKRD12, APMAP, ATG4A, CDK5RAP1, CELF4, CEP192, CEP76, CHMP4B, CRNKL1, CST3, CST4, CSTF2, DHX35, DNTTIP1, E2F1, EPPIN, GPR143, IDH3B, JAG1, KIF3B, LAMA1, LIPG, LPIN2, MANBAL, MAPRE1, METTL4, MIB1, MROH8, MXRA5, MYL12A, MYL9, MYOM1, NOL4, NOP56, PGRMC1, PIGU, POFUT1, POLI, PPP1R16B, PSMD10, PXMP4, RBBP8, RBFA, RIOK3, RNF125, RNMT, RPRD1B, SACK1D, SAMHD1, SMAD7, SMCHD1, SNTA1, STS, SYNDIG1, TBL1X, TLDC2, TM9SF4, TNNC2, TTI1, USP14, VAPA, WFDC2, ZNF516

Column: crc-23-0493_supplementary_table_5_suppst5.pdf-68-Unnamed_0; crc-23-0493_supplementary_table_5_suppst5.pdf-69-Unnamed_0
Genes (65): ABCD1, ALG13, AMMECR1, ASB9, ATP11C, BMX, CACNA1F, CCDC22, CD99L2, CDK16, CHRDL1, EEA1, ELF4, EMD, FGD1, FMR1, GABRE, GPR50, HTATSF1, ITIH6, JADE3, KCND1, KLF8, KLHL4, LUZP4, MAGED2, MAGT1, MID1, MOSPD1, MTMR8, NAA10, NKAP, NXT2, PAGE4, PCSK1N, PCYT1B, PHEX, PIM2, PIN4, PLP2, PLS3, POLA1, PORCN, PQBP1, PRPS2, RAB40AL, RBBP7, RBM3, RP2, SCML2, SLC25A14, SLC35A2, SMARCA1, SMS, SRPX, STAG2, SUV39H1, SYP, TIMP1, UBL4A, USP11, VGLL1, WDR13, XIAP, ZC3H12B

Column: crc-23-0493_supplementary_table_5_suppst5.pdf-70-Unnamed_0; crc-23-0493_supplementary_table_5_suppst5.pdf-71-Unnamed_0
Genes (67): ACD, ACP5, ARHGEF7, ARL2BP, ARMCX3, BEX4, CAB39L, CCL22, CDADC1, CENPI, CENPT, CLN5, CORO1A, CTCF, CYB5B, DGKH, DHODH, DHRS12, DNAJC3, DRP2, ELMO3, FGF14, FGF9, FLT1, FNDC3A, GDPD3, GLA, HSF4, INTS6, KATNAL1, KLF5, KPNA3, LONP2, LYRM1, MAPK3, MGRN1, MMP15, MRPS31, MSLN, N4BP1, NALCN, NDFIP2, NFAT5, NUP93, NUTF2, OLFM4, PARD6A, PARP4, PBDC1, PHKB, PLLP, POLR2C, RUBCNL, SLC25A15, SRPX2, STK24, SUPT20H, SYTL4, TNFSF13B, TRADD, TSC22D1, TSNAXIP1, UGGT2, USB1, VWA8, ZNF629, ZNF821

Column: crc-23-0493_supplementary_table_5_suppst5.pdf-72-Unnamed_0; crc-23-0493_supplementary_table_5_suppst5.pdf-73-Unnamed_0
Genes (67): ABCC1, ANTKMT, AXIN1, CAPN15, CFAP263, CIAO3, CLCN7, CMC2, COG4, COTL1, CPPED1, CRISPLD2, CRYM, DNAJA3, EARS2, EEF2K, ELOB, ESRP2, FA2H, FBXO31, GGA2, GSPT1, HAGHL, HAS3, HCFC1R1, HMOX2, HSDL1, IFT38, LMF1, MEFV, METRN, MLYCD, MON1B, MPG, MTHFSD, NAGPA, NDRG4, NECAB2, NME3, NME4, NOMO3, NPRL3, NUBP1, PIEZO1, PLA2G15, PSMD7, RHBDL1, SEC14L5, SETD6, SLC38A7, SLC7A5, SLC7A6, SLC7A6OS, SMPD3, STUB1, TAF1C, TANGO6, TSC2, UBE2I, UBFD1, USP10, USP31, VAC14, WDR59, WFDC1, ZNF174, ZNF500

Column: crc-23-0493_supplementary_table_5_suppst5.pdf-74-Unnamed_0; crc-23-0493_supplementary_table_5_suppst5.pdf-75-Unnamed_0
Genes (66): AAGAB, ACSBG1, AP3B2, ATP8B4, BCKDK, BFAR, BLOC1S6, BMF, BRF2, CCP110, CD276, CDIPT, CEMIP, CEP152, CORO2B, CSK, CSPP1, CTSH, DMXL2, DNAJC17, DTWD1, EHD4, EIF3J, FAH, GABPB1, HERC1, HOMER2, IGDCC4, IQCH, KAT8, KNOP1, LACTB, MAZ, MTFMT, MYEF2, NOMO1, OIP5, PDGFRL, PYCARD, QPRT, RAB11A, RBL2, RHOV, RNF40, RPAP1, RPGRIP1L, SCG3, SGK3, SLC30A4, SLC6A2, SPG11, STX4, SYT17, TGM5, TJP1, TMC5, TMEM87A, TRIM35, TRIP4, TTC23, VPS18, VPS35L, XYLT1, ZDHHC2, ZFAND1, ZNF106

Column: crc-23-0493_supplementary_table_5_suppst5.pdf-76-Unnamed_0; crc-23-0493_supplementary_table_5_suppst5.pdf-77-Unnamed_0
Genes (67): ARHGEF10, ARMC1, ASAH1, BNIP3L, BPNT2, CA2, CALB1, CCN4, CHRAC1, CPQ, DCTN6, DECR1, DHDH, EEF1D, EIF3E, EMC2, ERI1, ERICH1, ESRP1, EYA1, FZD3, GDAP1, GFUS, GSDMD, GSR, GYS1, IKBKB, IL7, INTS10, INTS9, JPH1, KCNN4, KCTD9, KLHDC4, LAPTM4B, LEPROTL1, MAN2B1, MCM4, MTMR9, NBN, NCALD, NDRG1, NEFM, NIPAL2, NUCB1, PLAT, POP1, PPP2CB, PYCR3, R3HCC1, RAB2A, RIPK2, RP1, SH2D4A, SLC39A14, SNX16, SPAG1, SQLE, STK3, TNFRSF10A, TRPA1, TRPS1, TUSC3, UBE2W, UBR5, UBXN8, ZC2HC1A

Column: crc-23-0493_supplementary_table_5_suppst5.pdf-78-Unnamed_0; crc-23-0493_supplementary_table_5_suppst5.pdf-79-Unnamed_0
Genes (67): AKAP8, AMH, ANKRD27, ARHGEF18, ASF1B, AURKC, C19orf44, C19orf53, CASP14, CCDC61, CCNE1, CD37, CLASRP, CLEC4M, CLPTM1, DMPK, DOT1L, ECH1, EPHX3, ERCC2, FAM32A, FCGRT, HACL2, HNRNPL, IL27RA, IL4I1, KLC3, LIN7B, MAP4K1, MED25, MED26, NFKBIB, OAZ1, OLFM2, PDCD5, PEX11G, PIH1D1, PLEKHJ1, POP4, PPP1R13L, PPP1R37, PPP6R1, PTOV1, RELB, RNASEH2A, RPS16, RSPH6A, SARS2, SF3A2, SGTA, SLC17A7, SLC1A6, SNAPC2, SNRNP70, STX10, SYDE1, TBC1D17, TIMM44, TLE5, TLE6, TNNT1, TRMT1, TUBB4A, URI1, VRK3, YJU2B, ZNF419

Column: crc-23-0493_supplementary_table_5_suppst5.pdf-80-Unnamed_0; crc-23-0493_supplementary_table_5_suppst5.pdf-81-Unnamed_0
Genes (67): AKT2, APLP1, BABAM1, BBC3, CACTIN, CAPS, CARD8, CCDC9, CCNP, CD33, CDC37, CEACAM5, CLEC11A, CLIP3, CNFN, CYTH2, DBP, DENND3, DMAC2, DYRK1B, EBI3, ETFB, FBL, FSD1, FZR1, GPI, GRIN2D, GRWD1, HNRNPUL1, ICAM4, ICAM5, KDELR1, LGALS13, LIG1, MEGF8, MEIS3, MRPL4, MYH14, NAPA, NOP53, NUMBL, ODAD1, OVOL3, PIAS4, PLA2G4C, PLD3, PLIN3, POLR2I, PRKD2, PRX, PTPRS, RAB3D, RABAC1, RPS19, SIGLEC5, SIGLEC6, SLC1A5, SULT2A1, SYNGR4, TBCB, TGFB1, TIMM50, TJP3, TMEM205, TYK2, YJU2, ZNF175

Column: crc-23-0493_supplementary_table_5_suppst5.pdf-82-Unnamed_0; crc-23-0493_supplementary_table_5_suppst5.pdf-83-Unnamed_0
Genes (66): ARMC6, ARRDC2, ATP13A1, AVL9, BCAT2, BET1, CADM4, CDK6, CFAP69, COPE, CRTC1, DDX49, DNAJC2, DNASE2, ELL, ERF, ETHE1, ETV2, FGF21, FKBP8, GCDH, GRIK5, GSK3A, GTPBP10, HAMP, HBP1, ISYNA1, ITGB8, JAK3, KCNN1, KXD1, LENG1, LSR, MAG, MAST1, MIER2, NAMPT, PBX4, PIK3CG, PIK3R2, PLEKHA4, PLPPR2, PMPCB, POLR1F, PON2, PON3, PPP2R1A, PRPF31, RAB3A, RASA4, RASIP1, RPL18A, RUNDC3B, SACK1E, SIPA1L3, SLC5A5, SMG9, SUGP1, TFPI2, TFPT, TMEM147, TNPO2, USF2, ZNF14, ZNF574, ZNF85

Column: crc-23-0493_supplementary_table_5_suppst5.pdf-84-Unnamed_0; crc-23-0493_supplementary_table_5_suppst5.pdf-85-Unnamed_0
Genes (64): ABHD11, ADAP1, ANKRD7, ATP6V0A4, BRAT1, BUD31, CASP2, CAV1, CAV2, CBLL1, CHCHD2, CHN2, COBL, CPED1, CPVL, CYP3A5, DLX5, DNAH11, DNAJB6, DUS4L, EIF3B, EPHB6, FKBP14, GRB10, GSDME, H2AZ2, HIBADH, HOXA1, HOXA13, HOXA3, HOXA5, HOXA6, HSPB1, HYAL4, IFT56, IQCE, LFNG, LMBR1, MET, MINDY4, MTPN, NOD1, NUDT1, OGDH, PDAP1, PLEKHA8, PTCD1, PTN, PTPRZ1, SNX8, SP4, SSBP1, STEAP1B, STX1A, TAF6, TAX1BP1, TFEC, TSPAN12, VIPR2, WASL, WDR91, WNT2, ZC3HAV1, ZKSCAN1

Column: crc-23-0493_supplementary_table_5_suppst5.pdf-86-Unnamed_0; crc-23-0493_supplementary_table_5_suppst5.pdf-87-Unnamed_0
Genes (65): ACTR3C, AGFG2, AGR2, AHR, AIMP2, ANKMY2, AP1S1, BCL7B, BLVRA, C1GALT1, CEP41, CHCHD3, CLDN15, CLIP2, CNTNAP3, COA1, CORO2A, EIF4H, EZH2, FBXO24, FKTN, FSCN3, FSD1L, GIMAP2, GLCCI1, GLI3, IMPDH1, LHX2, LIMK1, MEGF9, MEST, MOSPD3, MRPL32, NMRK1, NRF1, PCOLCE, PHF14, PLOD3, POLD2, POU6F2, PRKAG2, PRUNE2, PSMA2, RARRES2, RBM28, RHEB, RPA3, SEC61B, SERPINE1, SLC1A1, SPATA6L, SPIN1, TBL2, TFR2, TGFBR1, TMEM106B, TMEM245, TMEM248, TRIM14, TSPAN13, URGCP, USP42, YKT6, ZNF862, ZNHIT1
